Paper: PMC11615233
Source: Rummagene, which extracts columns of genes from supplementary tables. Genes are given as human symbols even where the study used another organism, and not in the table's order.

Column: 41598_2024_81746_MOESM1_ESM.pdf-0-ensembl_gene_id; 41598_2024_81746_MOESM1_ESM.pdf-0-external_gene_name
Genes (8): MSR1, CD74, FOSB, BEST1, CD163L1, FOS, CXCL8, SPP1

Column: 41598_2024_81746_MOESM1_ESM.pdf-1-ensembl_gene_id; 41598_2024_81746_MOESM1_ESM.pdf-1-Unnamed_0
Genes (12): SLC6A19, HSPA1A, DEPP1, TRIB3, FOSB, FOS, MPEG1, PLXND1, MSR1, HSPA1B, RNASE1, IGF2

Column: 41598_2024_81746_MOESM1_ESM.pdf-3-ENSG00000232653; 41598_2024_81746_MOESM1_ESM.pdf-3-GOLGA8N
Genes (39): GPT, PRKAR1B, PRXL2B, PITX1, FNTB, DNPH1, JPH2, CCDC169, RHOV, EPN3, KLRD1, OSR2, GOLM1, PLEKHA7, CLYBL, KRT13, NLE1, SLC30A10, TP73, LRRC63, CDYL2, ALPL, ODAD4, NUDT14, SH3TC2, RHBDL3, MTCL1, DEPP1, CA3, OLIG1, CTSE, CCDC51, TSPAN6, TEDC2, ACSBG1, SMC1B, IL40, EPM2A, ADAMTSL4

Column: 41598_2024_81746_MOESM1_ESM.pdf-4-ENSG00000132016; 41598_2024_81746_MOESM1_ESM.pdf-4-BRME1
Genes (39): DHRS3, MYLIP, CDCA7, FBXO43, CACNA1I, LGALS9, CEP250, KCNQ4, ZHX3, YEATS2, TUBG2, REL, FBL, IDH2, NAP1L5, UHRF1, B3GNT7, PAQR4, GLIPR2, RIMS3, ZNF256, EVPL, FAM120C, H1-1, TSPAN32, EME1, SLC2A4RG, TBC1D24, CD82, PKLR, PLCXD1, JUP, LYSMD2, CRYBG1, AGRN, ZNF70, MYO18A, BDH1, PTGS1

Column: 41598_2024_81746_MOESM1_ESM.pdf-5-ENSG00000077514; 41598_2024_81746_MOESM1_ESM.pdf-5-POLD3
Genes (47): CLN6, MCM2, H2BC3, ST6GALNAC1, HADH, SHMT1, UGCG, TMC8, CDCA7L, BCAM, ADD2, PFAS, PARVB, ZNF519, TNFAIP3, CCNE1, SFXN2, H3C12, C11orf21, ADCK1, RIGI, TMOD2, ZNF141, FOXRED2, RPS6KL1, CHLSN, PPP1R3E, PM20D2, ZNF620, FAM234B, MANSC1, EPDR1, ACOT7, METTL21A, H4C9, FN3K, CEP131, MCM5, GINS2, TMEM14C, ATP1B2, SLC29A1, ECE1, MT2A, SEPTIN8, GINS3, CYB5R5

Column: 41598_2024_81746_MOESM1_ESM.pdf-6-ENSG00000160446; 41598_2024_81746_MOESM1_ESM.pdf-6-ZDHHC12
Genes (47): H2AC15, BOP1, NMNAT3, H2BC8, LRRC75A, SLC22A16, TMEM120B, STK10, XRCC3, LPCAT3, PIDD1, CDC6, ALDH18A1, MCM4, FAT1, H2BC14, KIF5A, CRACD, MCM3, AMOTL1, CCND3, GFOD1, NDUFV1, TSHZ1, TMEM9, TMC6, AQP1, APOL4, SLC39A3, TUBGCP5, RRP15, RNF217, PCLAF, ZNF43, H4C12, RPS21, BOLA3, LRP5, MCM6, PLEKHH3, SEC14L4, PASK, HAUS1, NIPSNAP2, HAUS5, H2AC16, PELP1

Column: 41598_2024_81746_MOESM1_ESM.pdf-7-ENSG00000143476; 41598_2024_81746_MOESM1_ESM.pdf-7-DTL
Genes (45): GINS4, DUT, ENG, A4GALT, SPIN4, H2AC12, LTBP3, NUP210, REPS2, PKMYT1, MTHFD1, XRCC2, H2BC11, H4C5, HSDL2, NET1, RRM2, CTPS1, ZNF367, PRIM2, LGR4, ADAM15, NFIC, INTS7, ATP5MC3, PSTPIP2, H2AC8, FARSB, CDKN2D, RECQL4, TUBB, ATAD3A, RANBP1, LDHB, CDC42BPB, RPL10A, CAPN5, NME4, APOBEC3B, SLC39A8, ADISSP, ZNF273, AGAP1, TSPAN14, SIPA1

Column: 41598_2024_81746_MOESM1_ESM.pdf-8-ENSG00000171914
Genes (47): CDT1, H4C1, ROGDI, TMEM14B, LMNB1, H2AC13, ECI2, NUP155, CENPM, RPS6KA1, RPS18, RAD54L, MSH6, H3C11, STEAP3, H2BC12, POLD1, H4C2, NF2, UBE2T, CDK6, SLC25A21, TONSL, MYH9, H2AZ1, SNX22, CAPRIN2, ARHGAP33, RPL3, ALAD, H2BC21, ST6GALNAC4, FN3KRP, MTMR12, ABHD2, BRI3BP, CDC25A, RAB11FIP1, H2BC7, CITED2, CLSPN, HMOX1, CLCN4, CCND2, SNRPD1, BLVRA, KIF26A

Column: 41598_2024_81746_MOESM1_ESM.pdf-8-TLN2
Genes (48): STEAP3, SNRPD1, FN3KRP, RPL3, CCND2, NUP155, ECI2, ROGDI, MTMR12, SNX22, H2AC13, CITED2, HMOX1, CENPM, MSH6, CLCN4, BRI3BP, TONSL, CAPRIN2, MYH9, H4C1, ALAD, CDC25A, H2BC21, H2AZ1, KIF26A, RAB11FIP1, CDK6, RPS6KA1, ST6GALNAC4, H2BC12, ARHGAP33, H3C11, SLC25A21, LMNB1, NF2, RAD54L, MT-ND1, BLVRA, TMEM14B, H4C2, CDT1, RPS18, UBE2T, POLD1, H2BC7, ABHD2, CLSPN

Column: 41598_2024_81746_MOESM1_ESM.pdf-9-ENSG00000149269; 41598_2024_81746_MOESM1_ESM.pdf-9-PAK1
Genes (46): H2AC4, HELLS, MBNL2, SND1, PARP1, SLFN13, LDB1, AURKB, CDK2, DNAJA1, TRIM38, LDLR, AEN, DCP1B, TMEM41A, HEATR1, GK, RDH11, GPNMB, PGD, TMED10, FLACC1, VAMP7, MDM2, ARRDC3, SLC35B1, IDI1, ZBTB43, TSPAN17, NAPG, DAPK1, ABHD5, FTH1, PITRM1, DNASE1, HM13, FLCN, ZBTB16, GATA2, WARS1, TMSB4X, ARG2, E2F3, ZNF655, ZFP36, CORO1C

Column: 41598_2024_81746_MOESM1_ESM.pdf-10-ENSG00000134324; 41598_2024_81746_MOESM1_ESM.pdf-10-LPIN1
Genes (49): ADAM17, AHNAK, PLXNA3, NT5C2, IDS, WDR19, TRIB3, TMEM260, STK40, TMEM43, SNAP23, CFAP161, USO1, CEP164, AACS, PDLIM5, SLC9D1, RUFY3, ENO1, PMM2, SEL1L, PCYT1B, STIP1, RNF24, SLC26A2, ATP6V1B2, SEC23IP, HMGCR, PLEK2, INSIG1, STXBP5, HSP90AB1, CACYBP, CCDC69, FOSL2, EML5, ACTG1, PRKCI, DCAF13, STK17A, HMGCS1, VCL, PABPC1L, TP53BP1, ARRDC4, TRIM5, SQLE, SCD, WWC3

Column: 41598_2024_81746_MOESM1_ESM.pdf-11-ENSG00000044574; 41598_2024_81746_MOESM1_ESM.pdf-11-HSPA5
Genes (48): DRAM1, PARD6B, SMURF2, SYNJ2, TIMP1, TES, PTPRH, EGFL7, CHORDC1, NFE2L1, DYNC2H1, CD274, BAG3, GDF15, RHOB, ANXA5, RASGRP3, RTN3, NOL6, F13A1, MYDGF, SPRED1, TRIM25, ANKRD18B, ATP8B2, TGFB1, ELF3, HSP90AA1, CDKN1A, DLG5, IRAK2, PPP1R3B, XBP1, EPAS1, ZFAND2A, TOR1AIP2, IDH1, MSMO1, EIF1AY, LGMN, KIF13B, SKIL, FKBP4, ABLIM1, FBN1, UGDH, AAK1, SRGN

Column: 41598_2024_81746_MOESM1_ESM.pdf-12-ENSG00000204387; 41598_2024_81746_MOESM1_ESM.pdf-12-SNHG32
Genes (31): HSPH1, TNFRSF10B, HSPA1B, HSPA6, ERN1, HLA-DMB, DUSP5, MAP3K21, EGR1, KCTD12, PYGB, FMNL2, CYP1B1, KLF7, GAB2, STAB1, TRIB2, VCAN, CD69, MS4A7, TDRD9, ENTPD6, PECR, HSPA1A, ANXA1, ISG15, HSD17B7, SERPINE2, PTPDC1, GFPT1, DNAJB1
